Paper: PMC5602068
Gene lists read by software from the paper's tables and supplementary files (Rummagene). Names were converted to human gene symbols, whatever the organism studied; row order is not kept.

Column: 12015_2017_9754_MOESM3_ESM.xls-Blad1-Genes_significantly_higher_expressed_in_hESC-RPE_EP_LP_compared_to_endogenous_RPE
Caption: stringent cutoff values in order to focus on the most prominent differences. We found 7**3**  (XLS 131 kb)
Genes (682): ABRAXAS1 ACTA1 ACTB ACTC1 ACTG1 ACTR3 ADAM28 ADAMTS16 ADAMTS6 ADD2 ADH5 ADSL ADSS2 AFG3L2 AHCY AHRR AJUBA ALAS1 ALCAM ALDH1A1 AMOT ANAPC7 ANKIB1 ANKRD1 ANLN ANTXR2 ANXA2 ANXA3 AP1S1 AP1S3 APEX1 APMAP APOBEC3D ARHGAP11A ARHGAP28 ARIH2 ARL4A ARL4C ARPP21 ASPM ASS1 ATP6V1C2 ATP6V1G3 AURKB AXIN2 BACE2 BAIAP2L1 BCAS1 BCL11A BFAR BHMT BIRC5 BNC1 BNC2 BOD1 BRK1 BTF3 BUB1 BUB1B BUB3 BZW1 C12orf75 C1orf105 C1orf21 CACNG6 CACUL1 CALD1 CAPN6 CAPRIN1 CAPZA1 CASP6 CBX1 CCDC138 CCL2 CCN2 CCNA1 CCNB2 CCND1 CCND2 CCNG1 CD24 CDC25C CDCA4 CDCA7 CDH6 CDH7 CDK1 CDON CDV3 CENPA CENPF CENPH CENPK CENPN CENPV CEP170 CEP55 CERS5 CFI CHEK1 CHMP4C CHSY3 CIBAR1 CKAP2 CKAP2L CKS1B CLDN1 CLEC2D CMTM3 CNEP1R1 CNP CNPY3 CNTN6 COL11A1 COL13A1 COL1A2 COL2A1 COL3A1 COL4A1 COL4A6 COL5A1 COL5A2 COL6A1 COLGALT2 COMMD2 COX7A2L CPA6 CPAMD8 CPNE8 CPXM1 CPZ CREB1 CRISPLD1 CRTAP CRYBA1 CRYBA4 CRYBB1 CRYBB3 CRYGC CRYGD CSNK2A1 CTPS2 CTSC CUEDC2 CXADR CXorf38 CYP26A1 DCAF13 DCBLD2 DCT DDR1 DDX39B DDX3Y DECR1 DEPDC1B DHFR2 DLGAP1 DLGAP5 DLK1 DLL3 DMAC2 DNAH14 DPH5 DPP10 DSC3 DSEL DSG2 DTL DTNA E2F5 E2F6 E2F7 E2F8 EDC3 EEF1A1 EEF1G EFHB EFHC2 EFNA5 EFNB2 EFNB3 EIF3E EIF3F EIF4A1 EIF4A2 EIF4B EIF4H ELN ENAH ENC1 ENO1 EPB41L4B EPCAM EPHA4 EPHA7 EPHB2 ERGIC3 ERICH5 ERVMER34-1 ETFA ETNK1 EXO1 F2R FAAP24 FABP5 FADD FARP1 FBN2 FBXL4 FEZ1 FIGN FIP1L1 FLOT1 FLRT1 FLRT3 FLT3 FN1 FNBP1L FOXG1 FOXK1 FRAS1 FST GABRA5 GALNT12 GALNT14 GALNT5 GAS1 GBP1 GDF6 GDPD2 GGH GINS1 GJA1 GJA3 GJC1 GLI3 GLIPR2 GMPR2 GNG12 GNPDA1 GOLM1 GORASP2 GPC6 GPR161 GPX7 GPX8 GREB1 GREM1 GSPT1 GTF2I GTSE1 GYG1 H2BC12 HACD1 HADH HADHA HAS1 HAS2 HASPIN HAUS4 HELLS HJURP HLA-A HMGA2 HNRNPA1 HNRNPA1L2 HNRNPAB HNRNPDL HNRNPH1 HS6ST2 HSD17B12 HSD17B2 HSP90AB1 HSP90B1 HSPA5 HSPA8 HSPB3 HSPD1 HTN1 IDH2 IFT52 IGF2BP1 IGF2BP3 IGFBP2 IGSF3 IKBIP IL17B IMPDH2 INAVA INPP5A INPP5F INSM1 IP6K2 ITGA2 ITGB1 IVD JPT1 KANK4 KANTR KARS1 KCND2 KCNMB4 KDELR3 KDM1A KIF14 KIF20A KIF26A KIF26B KLF5 KLHL14 KLHL5 KMO KMT5B KNL1 KREMEN1 KRT14 KRT16 KRT17 KRT18 KRT33A KRT7 KRT8 LAMA1 LAMA3 LAMC2 LDAF1 LDLRAD1 LGR6 LIM2 LIMD1 LOXL3 LPAR4 LRATD1 LRRC17 LRRC42 LRRN3 LSAMP LTBP1 LY6H LYPD1 LYPD6B MAD2L1 MAFB MAGED2 MAL2 MAMDC2 MAN1A1 MATN2 MDK MED28 MELK METAP1 METTL2A MEX3A MEX3B MFAP2 MIB1 MKI67 MMP16 MND1 MOB1A MORF4L2 MOSPD2 MRFAP1 MRPL3 MRPL45 MRRF MTPAP MYBPH MYCN MYF6 MYH10 MYH3 MYH8 MYL1 MYL11 NAALAD2 NCAPG NDC1 NDC80 NDUFA10 NECAP2 NEK2 NFE2L3 NIPA1 NKAIN4 NMRK2 NMU NOB1 NOP56 NPFFR2 NPHS1 NPM1 NR2F1 NREP NSDHL NSUN7 NTF3 NTF4 NUCLEOLIN NUDT10 NUDT11 NUP93 NUSAP1 NXN OIP5 OPN3 ORC6 OSTC OTX1 P3H2 P4HA1 P4HA2 PAK1 PAM PARD6G PARPBP PAX6 PBK PBRM1 PCDH20 PCDH7 PCDH9 PCDHB2 PCLAF PCSK9 PDE7A PDGFC PES1 PGK1 PGM5 PGRMC1 PHB1 PIGU PIMREG PLEKHG1 PLIN2 PLPPR1 PLPPR3 PLPPR5 PLS3 PMAIP1 PMEL PNMA8A PNPLA8 POLR2D PPM1G PPP1R14C PPP4R1 PRDX3 PRKAR1A PROS1 PRPH PRR11 PSME1 PSPH PTGES3 PTP4A2 PTTG1 PTTG2 PURG PWWP3B PXDN RAB1A RAB3B RACK1 RAN RANBP9 RASL11B RBFOX2 RBM23 RBM24 RBMS1 RBMX RBPJ RCC2 RCN1 RDM1 RELN RHOA RND2 RNF128 RNF138 RNF175 RNF212 RNF34 RPAIN RPL18 RPL22 RPL3 RPL5 RPL6 RPL7 RPL7A RPL7L1 RPLP0 RPS15A RPS19 RPS2 RPS3 RPS3A RRM2 RSL1D1 RSL24D1 RTF2 RTKN2 RUVBL1 SACK1B SACK1D SACS SAMD13 SAMTOR SAPCD1 SARAF SCN5A SCOC SDC1 SEC13 SEMA3E SEPHS1 SERAC1 SERINC2 SERP1 SERPINB6 SERPINE3 SERPINH1 SET SETMAR SFRP2 SFXN1 SGCG SH3GL3 SHISA2 SHLD1 SINHCAF SIX4 SKA1 SLC16A10 SLC17A8 SLC30A4 SLC31A1 SLC35B3 SLC35D3 SLC35F3 SLC38A2 SLC38A4 SLC39A10 SLC44A5 SLC6A15 SLC7A11 SLC7A6 SLCO4C1 SLITRK4 SLITRK5 SMARCE1 SMIM43 SMPX SMTNL2 SNCAIP SNRNP70 SNRPB SNX17 SOCS2 SOHLH2 SORCS3 SOX11 SOX4 SP8 SPEG SPON2 SRF SRP68 SRP72 SRP9 SRSF9 SS18L1 SSR2 ST6GAL2 STARD3 STIL STK26 STK38 STOML2 STXBP6 SUPT16H SUPT3H SYCP2L SYNGR2 SYNPO2L SYPL1 TAX1BP3 TCAIM TCEAL7 TCP1 TENM3 TENM4 TFEC THOC1 TM2D2 TM2D3 TM7SF2 TMED2 TMEFF1 TMEFF2 TMEM132B TMEM169 TMEM45A TMEM45B TMEM68 TMSB15A TMSB15B TNFRSF21 TNNT1 TNNT2 TNNT3 TOMM34 TOP2A TP53BP1 TPBG TPM1 TPM4 TRIM23 TRIM28 TRIM5 TRIM59 TRIP12 TRIP13 TRIR TRO TRPC4 TSC22D1 TSHZ2 TSPAN11 TSPAN2 TSPAN6 TSTD3P TUBA1C TUBB TUBB2A TUBB2B TUBB4A TUSC3 TWF1 TWSG1 TXNDC12 TYMS TYR UBD UBE2C UBTD2 UNC5D USP18 USP22 USP3 VAMP3 VCP VIM VPS26C VPS4B WDR82 WEE1 WNT3 WNT5A WNT7B XBP1 XKR6 XRN2 YAE1 YES1 YWHAZ ZC3HAV1L ZDHHC13 ZFP42 ZIC1 ZNF121 ZNF146 ZNF22 ZNF277 ZNF311 ZNF669 ZNF711 ZNF827

Column: 12015_2017_9754_MOESM3_ESM.xls-Blad1-Genes_significantly_higher_expressed_in_endogenous_RPE_compared_to_hESC-RPE_EP_LP
Caption: stringent cutoff values in order to focus on the most prominent differences. We found 7**3**  (XLS 131 kb)
Genes (937): A2M AARD ABCA4 ABCA5 ABCA6 ABCA9 ABCC5 ABCC9 ABCG1 ABCG2 ABCG4 ABHD1 ABHD12B ABI3BP ACBD5 ACOT11 ACOX1 ACOX2 ACP5 ACSL3 ACSL5 ACSL6 ACTR3C ACVRL1 ADAD2 ADAMTSL4 ADAP2 ADCY1 ADCY9 ADGRF5 ADGRL4 ADM ADTRP AFF1 AGPAT3 AGT AIFM3 AIM2 AIPL1 AKAP9 ALAS2 ALB ALDH4A1 ALDH6A1 ALDOC ALPG ANGPT1 ANK1 ANKH ANKRD12 ANKRD33 ANKRD33B ANKRD35 ANKRD36B ANKRD37 ANKRD65 ANKRD9 ANKS1B ANO2 ANXA2R APBB1IP APLP2 APOLD1 AQP9 ARG1 ARHGAP18 ARHGEF37 ARHGEF7 ARID5A ARK2C ARL3 ARL6IP1 ARMC9 ARR3 ASB13 ASPA ASPG ASPNAT ATP10B ATP1B1 ATP1B2 ATP6V0D2 ATP8A2 AZGP1 B4GALT1 BAIAP2L2 BCL6B BCO2 BDH2 BEST1 BHLHE22 BHMT2 BLTP1 BTBD8 BTNL9 C11orf96 C1QTNF5 C1orf198 C5AR1 C6orf62 CA4 CA5B CABP4 CABP5 CACNA1B CACNA1C CACNA1F CACNB2 CALB1 CALCA CALCOCO2 CAMK1D CAMK2B CAPS2 CARD6 CARTPT CASP9 CASQ1 CATSPER2 CBX7 CCBE1 CCDC144A CCDC181 CCL13 CCL23 CCPG1 CCR1 CCSAP CD1D CD2 CD247 CD34 CD38 CD3G CD48 CD52 CD84 CD93 CDADC1 CDH12 CDH19 CDH3 CDHR1 CDHR5 CDKL5 CDKN2C CEBPD CEMIP CEP44 CETP CFAP161 CFH CH25H CHADL CHGB CHLSN CHRNB2 CHST11 CIDEB CIROZ CITED4 CKB CLDN10 CLDN19 CLDN23 CLDN5 CLEC10A CLEC14A CLEC3B CLIC2 CLIC6 CLIP4 CLMB CLTB CLTRN CLUL1 CMKLR1 CNDP1 CNGA1 CNGA3 CNGB1 CNGB3 CNNM4 CNRIP1 CNTNAP5 COL10A1 COL20A1 COL4A3 COMP COX7A1 CPE CPEB3 CPLX4 CREB3L2 CRX CRY2 CSF1R CSPG5 CSPP1 CSRNP3 CTBP2 CTH CTNNAL1 CTSF CTSK CTSZ CUZD1 CX3CR1 CXCL9 CXCR4 CYBB CYCS CYP26B1 CYP4V2 CYP4X1 CYP51A1 CYTH1 DAAM1 DAO DDC DDIT4L DDX43 DDX6 DEFA4 DEFB119 DENND1A DENND1B DEPP1 DGKE DIPK2B DISC1 DLC1 DLG4 DMD DMGDH DNAAF19 DNAAF4 DNAH2 DNAJA4 DNM3 DOCK8 DPF3 DRC4 DSCAML1 DUSP1 DUSP26 DUSP5 DUSP6 ECHDC2 ECSCR EFEMP1 EFR3B EID3 ELMOD1 ELOVL4 ELSPBP1 EMCN ENPP4 ENTPD3 ENTREP1 EPAS1 ERBB4 ERMN ESAM ESRRB ESRRG EVI2A EVI2B EXOC6 EYS F13A1 F2RL2 F8 FABP12 FADS2 FAIM FAM107A FAM117A FAM124B FAM161A FAM169A FAM174B FAM181B FAM221A FAM241A FAM24B FAM43B FAM78B FAP FAXDC2 FBXL14 FBXL17 FCN1 FCN3 FGF12 FGG FGR FICD FLI1 FLT1 FMN1 FOLH1 FOXD1 FOXF1 FOXL2 FPGS FREM1 FRMD3 FRMPD2 FRMPD4 FRZB FSTL5 FYB1 FYB2 GABPB2 GABRA1 GABRB1 GABRG2 GALNT11 GASK1A GBE1 GBP4 GDF10 GDPD5 GEN1 GIGYF1 GIMAP1 GIMAP4 GIMAP8 GJA4 GJB1 GLB1L2 GLDC GLOD5 GLS GMFG GNAO1 GNAT1 GNAT2 GNAZ GNB1 GNG13 GNGT1 GNGT2 GNLY GPAM GPIHBP1 GPR155 GPR160 GPR171 GPR4 GPR65 GRAMD1C GRK7 GRM1 GRM5 GSAP GSG1 GSTM5 GTF2H5 GUCA1A GUCA1B GUCA1C GUCY2F GUK1 GZMA GZMB GZMH H2AC20 HBB HBZ HCN1 HERC3 HEXA HEYL HGD HIGD1A HIPK1 HIPK2 HK2 HLF HPRT1 HR HYAL1 ICAM2 IFITM10 IGFALS IL10RA IL16 IL17RB IL18RAP IL1R2 IL33R IL6R IL6ST IL7R IMPDH1 IMPG1 IMPG2 INA INPP5K IQCH IRAK3 ITGA8 ITGAV ITGB2 ITGB7 ITGB8 ITGBL1 ITPK1 ITPR1 ITSN1 JAKMIP1 JAML JCAD KANK1 KAT2B KBTBD12 KCNB1 KCNC1 KCNC2 KCND3 KCNE1 KCNE3 KCNJ13 KCNJ14 KCNMA1 KCNS3 KCNV2 KCTD4 KIF25 KIF6 KLF15 KLF2 KLF9 KLHL21 KLHL34 KLHL4 KLHL6 KLKB1 KLRB1 KLRC1 KRABD1 KRT222 LAGE3 LARGE2 LDHD LDLRAD4 LGALSL LGI1 LHFPL3 LHFPL4 LILRA1 LILRB1 LILRB2 LILRB3 LIMCH1 LIPE LMO1 LMOD1 LNX2 LPGAT1 LRAT LRCH1 LRFN2 LRP8 LRRC25 LRRC34 LRRC46 LRRC61 LRRC70 LRRTM2 LRTOMT LSR LYG2 LYST LZTS1 MAK MAL MAP1B MAP2 MAP2K6 MAP3K10 MAP3K5 MAP4K1 MAP7D2 MARCHF1 MARCHF6 MASP2 MAT1A MBNL2 MBTPS1 MCEMP1 MCF2 MED13L MEFV MEGF11 MET MICU3 MKX MLC1 MNDA MNS1 MOK MORN5 MPC1 MPC2 MPP4 MROH7 MSR1 MT-CYB MT1B MT1E MT1F MT1G MT1M MT2A MT3 MTSS1 MTTP MYBL1 MYCT1 MYO1F MYO1H MYO7A MYRFL MYRIP NAAA NAV3 NCEH1 NCKAP5 NECAB1 NEFL NEURL1 NEUROD1 NFE2 NFIA NFIC NHERF1 NIM1K NKAPL NKG7 NKX3-1 NLRC3 NMUR1 NOS1 NOSTRIN NOTCH4 NPHS2 NPM2 NPPC NPTX1 NPTX2 NPVF NR2E1 NR2E3 NR3C1 NR4A1 NR4A3 NRDC NRL NRN1L NRTN NT5E NTM NTN4 NTNG2 NTRK2 NXNL1 NXPH1 NYAP2 OGDHL OLR1 OMG OPCML OPHN1 OPN1LW OPN1SW OR11A1 OSBPL10 OSTM1 P2RY14 P2RY8 PABIR3 PACSIN1 PARM1 PC PCBP4 PCDH15 PCDHB5 PCDHGA2 PCGF5 PCMTD2 PCP2 PCP4 PCSK1 PCSK2 PDC PDE1C PDE4DIP PDE6A PDE6B PDE6C PDE6G PDE6H PDE8B PDGFA PDZD2 PEBP1 PEBP4 PEG3 PFKFB2 PHC3 PHLPP2 PIH1D2 PIP4P2 PITPNM2 PIWIL1 PKD1L2 PLA1A PLA2G4C PLA2G5 PLA2G7 PLAAT1 PLAAT3 PLAC9 PLCD4 PLCE1 PLCH2 PLCL1 PLIN5 PLK5 PLS1 PLVAP PLXNA2 PNPLA3 PNPLA4 PNRC1 PON3 POPDC3 PPARGC1B PPEF2 PPM1N PPP1R12B PPP2R2B PPP2R2C PPP3R1 PRCD PRDM16 PREX1 PRKCB PRL PRNP PRPH2 PRRT1 PSD3 PTH2R PTPN13 PTPRG RAB3IP RABL3 RAC2 RAD54B RAMP3 RAPGEF4 RARA RASAL3 RASIP1 RASL10A RASL11A RASL12 RASSF2 RAX2 RBKS RBM46 RBMS3 RC3H1 RCAN2 RCVRN RDH10 RDH11 RDH12 RDH5 RDH8 REEP6 REPS2 RETN RGN RGR RGS1 RGS11 RGS13 RGS16 RGS20 RGS5 RGS9BP RHBDL3 RHO RHOH RIBC1 RIC3 RILP RIMKLA RIMS2 RIPPLY2 RIPPLY3 RLBP1 RMI1 RNASE1 RNF144B ROBO4 ROM1 RORA RORB RP1 RP1L1 RPA4 RPE65 RPGRIP1 RPL15 RPRD2 RPS6KA2 RRH RS1 RSPH1 RTBDN RUNDC3A RUNDC3B RWDD2B RYR2 SAG SAMD7 SAMSN1 SASH1 SATB1 SCAMP1 SCAMP5 SCAPER SCG3 SCGB3A1 SCGN SEC62 SEL1L SEL1L3 SELE SELENOW SELP SERINC4 SERPINF1 SGIP1 SGK1 SGMS1 SH3GL2 SH3PXD2B SHANK2 SHC4 SHROOM1 SIGLEC9 SIGMAR1 SIPA1L3 SIRPA SLAMF8 SLC12A5 SLC13A3 SLC14A1 SLC16A12 SLC16A14 SLC16A3 SLC16A6 SLC16A8 SLC1A2 SLC1A7 SLC22A6 SLC22A8 SLC23A2 SLC24A1 SLC24A2 SLC24A4 SLC25A40 SLC26A4 SLC26A7 SLC27A2 SLC2A12 SLC30A2 SLC38A11 SLC38A3 SLC39A12 SLC39A4 SLC43A2 SLC45A4 SLC49A3 SLC4A10 SLC4A7 SLC52A1 SLC6A12 SLC6A13 SLC6A20 SLC6A6 SLC7A10 SLC7A5 SLCO1A2 SLCO1B3 SLCO1C1 SLCO2A1 SLCO4A1 SMOC2 SNAI1 SNAPC5 SNTB2 SNX10 SNX21 SORL1 SOWAHA SOWAHD SOX17 SPACA6 SPARCL1 SPESP1 SPINK4 SPOCD1 SPON1 SPTBN5 SREBF1 SRSF10 ST6GALNAC2 STAC2 STARD8 STK31 STPG1 STRIP2 SULF1 SULT1B1 SUSD3 SUSD5 SVOP SVOPL SYNE1 SYNE3 SYNM SYTL3 TACC1 TAF3 TAFA3 TAFA4 TAL1 TAOK1 TBC1D10A TBX21 TBXA2R TC2N TCF7L2 TDRD7 TDRD9 TECPR2 TEK TESC TFCP2L1 THBS4 THRSP TIMP3 TINAG TLCD3B TLCD4 TLNRD1 TLR4 TLX2 TM4SF18 TMBIM6 TMC8 TMCC2 TMEM108 TMEM174 TMEM204 TMEM237 TMEM25 TMEM268 TMEM74 TNFRSF14 TNFSF12 TNRC6B TNRC6C TPD52 TPM3 TRIM4 TRIM58 TRPC3 TRPM2 TRPM6 TRPM7 TSPAN19 TSPAN8 TSPYL5 TTC39C TUBA4A TUBB4B TULP1 UBAP1L UBL3 USH2A USP11 USP33 VASN VAT1L VILL WAPL WDR17 WDR81 WFDC10B WHRN WIF1 XAF1 XYLT1 YPEL2 ZBTB20 ZBTB38 ZBTB7A ZFP36 ZFYVE27 ZFYVE28 ZMYND12 ZNF292 ZNF365 ZNF385A ZNF385B ZNF396 ZNF439 ZNF462 ZNF493 ZNF524 ZNF540 ZNF541 ZNF572 ZNF630 ZNF736 ZNF91 ZPBP ZXDA

Column: 12015_2017_9754_MOESM2_ESM.xls-Blad1-Unnamed_1
Caption: made a selection using a Benjamini-Hochberg (B-H) corrected p value <0.05 and fold change >**2**  (XLS 51 kb)
Genes (236): A2M ACOT11 ACP3 ACTC1 ACTN2 ADAD2 ADAMTSL3 ADTRP ANGPTL4 APOBEC2 AQP1 ARRB1 ASB5 ASMT ATP1B4 ATP6V0A4 BEST1 BFSP1 BFSP2 BIRC3 BMP3 BPIFB1 BSPRY BTC C1R C3 CA3 CA9 CACNB1 CASQ2 CAV3 CCL20 CCNO CD302 CD44 CD55 CD9 CDCP1 CDH22 CFB CHADL CHI3L1 CHL1 CKM CKMT2 COL11A2 COL4A4 COL9A3 COX6A2 CPA4 CPM CRYBB2 CRYGB CRYGD CRYGS CSF1R CSRP3 CXCL14 CXCL6 CYP27A1 CYP2J2 DHX58 DMBT1 DOCK8 DRAM1 EMP1 ENTPD3 EPAS1 F3 FA2H FAM110C FDCSP FRZB FXYD3 GALNT6 GDA GFOD1 GLS2 GNA14 GNAS GPNMB GPR62 HKDC1 HMOX1 HOPX HSPB2 HSPB3 HSPB7 HTR2A IFI35 IFIH1 IFIT2 IFIT3 IGF1 IGFBP7 IL18 IL1B ITGB1BP2 ITM2A KCNE5 KCNS3 KL KLK11 KRT12 KRT7 LAYN LDLRAD1 LGALS1 LGALS3 LIPE LMOD2 LOX LRRC2 LY75 LY96 MAP3K7CL MARVELD3 MB ME1 MEF2C METTL21C MFAP3L MGLL MIP MLYCD MR1 MTSS1 MUC4 MUSTN1 MYBPC1 MYH1 MYH2 MYH6 MYH7 MYL3 MYL4 MYOM1 MYOT MYOZ1 MYOZ2 MYPN NCKAP5 NEB NEURL3 NFIX NMI NNMT NPNT NQO1 NRAP OLFM4 OR51E2 OSBPL10 PARP12 PCP4L1 PDZK1IP1 PGCKA1 PLAAT2 PLAAT4 PLD5 PLIN2 PLK5 POPDC3 PRKAG3 PSCA PTGDS PTGER2 PTN PTPN3 PTX3 RABGAP1L RARRES2 RBM47 RELL1 RIPK4 RLBP1 RNF144B RRAD RSAD2 RTP4 S100A2 S100A6 SACK1A SCGB2A1 SERPINA3 SFRP1 SGCA SHANK2 SKAP2 SLC12A2 SLC15A2 SLC16A12 SLC39A12 SLC6A13 SLN SMOC2 SMPX SNTB1 SP100 SP110 SP140L SPOCD1 SPON2 SPTB SQOR ST8SIA1 SYNPO2 SYNPO2L TBX1 TBX15 TC2N TCEA3 TMC5 TMEM255A TMEM51 TMEM59 TMOD1 TNFRSF14 TNNC1 TNNC2 TNNI2 TNNT3 TRDN TRIM38 TRPV4 TTC9 TTLL4 TTR TUBA4A UBD ULK4 VDR VNN2 VSNL1 WFIKKN2 XIRP2

Column: 12015_2017_9754_MOESM2_ESM.xls-Blad1-Unnamed_4
Caption: made a selection using a Benjamini-Hochberg (B-H) corrected p value <0.05 and fold change >**2**  (XLS 51 kb)
Genes (62): ABAT ABCB11 ADAMTS18 ASPM ATP6V1G3 BUB1 CBLN2 CCKBR CD53 CDC25C CDCA2 CDH7 CENPA CENPE CENPF CIT CLRN1 CRABP1 CXCL12 CYTIP DCC DEPDC1 DEPDC1B DKK1 DPPA4 ELAVL2 ERC2 FAT3 FGF19 FIGN FOXP2 GAD1 GDF10 IGDCC3 KCNA4 KCNQ2 KIF14 KIF15 KIF18B KNL1 LEFTY2 LIN28B MKI67 MND1 NCAPG NDC80 NPHS1 NPY5R NUF2 OTOGL PIF1 PRR11 RNF175 SACK1D SKIDA1 SPANXA1 SPANXB1 SPANXD TENM4 TMEM132D TMSB15A TOP2A

Column: 12015_2017_9754_MOESM1_ESM.xls-Blad1-Gene
Caption: Waltham, USA. The synthesized cDNA was amplified with transcript specific, intron-spanning primers (See Table S**1**)  (XLS 37 kb)
Genes (28): ABHD2 ACTB BASP1 BEST1 CA14 CHD7 CXCL14 FBN2 LHX2 MERTK MITF NCOR1 NSMCE3 OTX2 RAX REST RLBP1 RPE65 RPLP0 SERPINF1 SLC39A13 SPOCK1 TGFB1 TJP1 TMEFF2 TRPM3 TYR VSX2
